Gene lists read by software from the paper's tables and supplementary files (Rummagene). Names were converted to human gene symbols, whatever the organism studied; row order is not kept.

Genes (5): NECTIN4, STEAP1, CD276, TACSTD2, ERBB2
Column: 41598_2025_6393_MOESM2_ESM.docx-2-Target1; 41598_2025_6393_MOESM2_ESM.docx-3-Target1

Genes (5): STEAP1, TACSTD2, NECTIN4, TF, ERBB2
Column: 41598_2025_6393_MOESM2_ESM.docx-2-Target2; 41598_2025_6393_MOESM2_ESM.docx-3-Target2

Genes (7): DLL3, ERBB2, FOLH1, STEAP1, NECTIN4, CD276, TACSTD2
Column: 41598_2025_6393_MOESM2_ESM.docx-8-Primary_Antibody

Paper: PMC12227638
